Source: Rummagene, which extracts columns of genes from supplementary tables. Genes are given as human symbols even where the study used another organism, and not in the table's order.

Genes (2224): AADACL2, AADAT, AAK1, AANAT, AARS2, AASS, ABAT, ABCC2, ABCC8, ABCC9, ABCE1, ABCG1, ABL1, ABL2, ABO, ACACA, ACACB, ACAD8, ACADS, ACADSB, ACAN, ACAT1, ACAT2, ACCS, ACE, ACE2, ACHE, ACOT13, ACOX1, ACP1, ACP2, ACP5, ACP6, ACSL1, ACSL3, ACSL4, ACSS2, ACTA1, ACTR2, ACVR1, ACVR1B, ACVR1C, ACVR2A, ACVR2B, ACVRL1, ACY3, ACYP2, ADAM33, ADAMTS5, ADCK1, ADCK2, ADCK5, ADH1B, ADH1C, ADH4, ADH5, ADK, ADORA1, ADORA2A, ADORA2B, ADORA3, ADRA1A, ADRA1B, ADRA1D, ADRA2A, ADRA2B, ADRA2C, ADRB1, ADRB2, ADRB3, AFG3L2, AGTR1, AGTR2, AGXT, AGXT2, AHCY, AK1, AK2, AK3, AK4, AK5, AK7, AK8, AKAP1, AKAP10, AKAP11, AKAP12, AKAP13, AKAP14, AKAP3, AKAP4, AKAP5, AKAP6, AKAP7, AKAP8, AKAP8L, AKAP9, AKR1A1, AKR1B1, AKR1B10, AKT1, AKT2, AKT3, ALAS1, ALAS2, ALDH18A1, ALDH1A2, ALDH1B1, ALDH1L1, ALDH3A1, ALDH3A2, ALDH3B1, ALDH4A1, ALDH5A1, ALDH9A1, ALK, ALLC, ALOX5, ALPI, ALPK1, ALPK2, ALPK3, ALPL, AMHR2, AMN, AMT, AMY2A, AMY2B, ANKK1, ANXA2, ANXA3, ANXA5, APCS, APOE, APOH, APRT, ARAF, ARF1, ARF4, ARF6, ARHGAP26, ARL1, ARL3, ARL5B, ARPC1B, ARPC2, ARPC3, ARPC4, ARPC5, ARSA, ART1, ASGR2, ASPA, ASRGL1, ASS1, ATM, ATOX1, ATP1A1, ATP2A1, ATP2C1, ATP4A, ATP6V1A, ATP6V1B2, ATP6V1C1, ATP8A1, ATR, AURKA, AURKAIP1, AURKB, AURKC, AVPR1A, AVPR1B, AVPR2, AXL, AZGP1, B2M, B4GALT1, B4GALT2, B4GALT3, B4GALT4, BACE1, BAG1, BAIAP2L1, BBOX1, BCAT2, BCKDK, BCR, BDH1, BDKRB2, BEGAIN, BGLAP, BHMT, BHMT2, BLK, BLVRA, BLVRB, BMP2K, BMPR1A, BMPR1B, BMPR2, BMX, BPHL, BPI, BRAF, BRD2, BRD3, BRD4, BRDT, BRSK1, BRSK2, BST1, BTK, BUB1, BUB1B, C17orf75, C1QA, C1QB, C1QC, C1S, C3, C4A, C4B, C5, C8G, CA1, CA10, CA11, CA12, CA13, CA14, CA2, CA3, CA4, CA5A, CA5B, CA6, CA7, CA8, CA9, CACNA1A, CACNA1B, CACNA1C, CACNA1D, CACNA1I, CACNA1S, CACNA2D1, CACNA2D2, CACNB1, CACNB2, CACNB3, CACNB4, CACNG1, CALM1, CALM3, CALR, CALY, CAMK1, CAMK1D, CAMK1G, CAMK2A, CAMK2B, CAMK2D, CAMK2G, CAMK2N1, CAMK4, CAMKK1, CAMKK2, CAMKV, CAMLG, CAMP, CANT1, CANX, CAPN1, CAPNS1, CARTPT, CASK, CASP7, CASR, CAST, CAT, CBR1, CBS, CCKAR, CCL8, CCR5, CCT3, CD1A, CD1D, CD209, CD247, CD33, CD3D, CD3E, CD3G, CD4, CD46, CD52, CD55, CD80, CD86, CDA, CDC14A, CDC14B, CDC25A, CDC25B, CDC25C, CDC42BPA, CDC42BPB, CDC42BPG, CDC42SE2, CDC7, CDH5, CDK1, CDK10, CDK11A, CDK11B, CDK12, CDK13, CDK14, CDK15, CDK16, CDK17, CDK18, CDK19, CDK2, CDK20, CDK3, CDK4, CDK5, CDK5R1, CDK5R2, CDK6, CDK7, CDK9, CDKL1, CDKL2, CDKL3, CDKL4, CDKL5, CDKN1A, CDKN1B, CDKN1C, CDKN2A, CDKN2B, CDKN2C, CDKN2D, CDKN3, CDO1, CEACAM1, CEACAM5, CEL, CELA1, CELA2A, CERK, CERKL, CES1, CFB, CFD, CFL1, CFTR, CGA, CHD1, CHEK1, CHEK2, CHIA, CHIT1, CHKA, CHKB, CHM, CHRM1, CHRM2, CHRM4, CHRM5, CHRNA1, CHRNA10, CHRNA2, CHRNA3, CHRNA4, CHRNA5, CHRNA6, CHRNA7, CHRNA9, CHRNB1, CHRNB2, CHRNB3, CHRNB4, CHRND, CHRNE, CHRNG, CHUK, CIB2, CIB3, CINP, CIT, CKB, CKM, CKMT1A, CKMT2, CKS2, CLC, CLCN2, CLCNKA, CLEC3B, CLK1, CLK2, CLK3, CLK4, CLPB, CLPP, CLPS, CLPX, CMA1, CMAS, CMPK1, CNKSR1, CNKSR3, CNR1, CNR2, COL2A1, COMP, COMTD1, COX5A, COX5B, COX6A2, COX7A1, COX7B, COX7C, COX8A, COXFA4L2, CP, CPA1, CPB1, CPD, CPE, CPO, CPS1, CPT2, CRAT, CRB2, CRH, CROT, CRP, CRYBB1, CRYZ, CS, CSAD, CSF1R, CSF2RA, CSF2RB, CSK, CSNK1A1, CSNK1A1L, CSNK1D, CSNK1E, CSNK1G1, CSNK1G2, CSNK1G3, CSNK2A1, CSNK2A2, CSNK2B, CTDNEP1, CTDP1, CTDSP1, CTDSP2, CTDSPL, CTH, CTLA4, CTNS, CTRB1, CTSF, CTSG, CTSH, CTSK, CTSL, CTSS, CTSV, CUBN, CUTA, CXCL10, CXCR1, CYB5A, CYB5B, CYB5R1, CYC1, CYGB, CYP2C18, CYP2C8, CYP2C9, CYP2D6, CYP3A5, CYP4A11, CYSLTR1, CYSLTR2, CYTH2, CYTH3, DAO, DAPK1, DAPK2, DAPK3, DAPP1, DARS2, DBF4, DBH, DBI, DCD, DCK, DCLK1, DCLK2, DCLK3, DCPS, DCTD, DCXR, DDAH1, DDAH2, DDC, DDR1, DDR2, DECR1, DGKA, DGKB, DGKD, DGKE, DGKG, DGKH, DGKI, DGKK, DGKQ, DGKZ, DGUOK, DHCR7, DHODH, DHPS, DHRS11, DHRS4, DHRS4L2, DLAT, DLD, DLG4, DMPK, DNASE1, DNPEP, DNTT, DOK1, DOLPP1, DPEP1, DPH5, DPP4, DPP6, DRD1, DRD2, DRD3, DRD4, DRD5, DSTN, DSTYK, DTYMK, DUSP10, DUSP11, DUSP12, DUSP14, DUSP15, DUSP16, DUSP18, DUSP19, DUSP2, DUSP21, DUSP22, DUSP23, DUSP3, DUSP6, DUSP7, DUSP8, DUT, DYRK1A, DYRK1B, DYRK2, DYRK3, DYRK4, EARS2, ECE1, EDA, EEA1, EEF2, EEF2K, EFNB2, EGFR, EGLN1, EGLN2, EGLN3, EHHADH, EIF2AK1, EIF2AK2, EIF2AK3, EIF2AK4, ELANE, ELOVL4, ELSPBP1, EN2, ENO3, ENOPH1, ENPEP, ENPP1, ENPP2, ENPP3, EPHA1, EPHA10, EPHA2, EPHA3, EPHA4, EPHA5, EPHA6, EPHA7, EPHA8, EPHB1, EPHB2, EPHB3, EPHB4, EPHB6, EPHX2, EPM2A, EPN1, EPOR, EPS8L1, EPX, ERBB2, ERBB3, ERBB4, ERN1, ERN2, ESD, ESRRG, ETFDH, ETNK1, ETNK2, EXTL2, F10, F11, F13A1, F2, F2R, F3, F5, F7, F9, FAAH, FABP6, FADS1, FADS2, FAH, FARS2, FARSA, FARSB, FASTK, FBP1, FBP2, FCER1A, FCER1G, FCGR3A, FCGR3B, FCRL2, FDX1, FDXR, FECH, FER, FES, FFAR1, FGA, FGB, FGF4, FGFR1, FGFR2, FGFR3, FGFR4, FGG, FGGY, FGR, FLT1, FLT3, FLT3LG, FLT4, FN3K, FN3KRP, FNTA, FNTB, FOLH1, FOLR2, FOLR3, FPGS, FPR1, FRK, FSHR, FST, FTCD, FTH1, FTL, FXYD2, FYN, G6PC1, G6PC2, G6PC3, GAA, GABBR1, GABBR2, GABRA1, GABRA2, GABRA3, GABRA4, GABRA5, GABRA6, GABRB1, GABRB2, GABRB3, GABRD, GABRE, GABRG1, GABRG2, GABRG3, GABRP, GABRQ, GABRR1, GABRR2, GABRR3, GAD1, GAD2, GADL1, GAK, GALE, GALK1, GALK2, GALM, GALNT1, GAPDH, GAPDHS, GART, GATM, GBA1, GCA, GCAT, GCDH, GCGR, GCH1, GCK, GCSH, GDI1, GFER, GGCX, GGPS1, GHRHR, GIT1, GIT2, GK, GK2, GK5, GKAP1, GLA, GLDC, GLIPR2, GLP1R, GLP2R, GLRA1, GLRA2, GLRA3, GLRB, GLRX, GLRX2, GLS, GLS2, GLT6D1, GLTP, GLUD1, GLUD2, GLUL, GLYAT, GLYATL1, GLYATL2, GM2A, GMDS, GMPR, GNAT1, GNB1, GNE, GNG2, GNGT1, GNLY, GNMT, GNPDA1, GNRHR, GOT1, GOT2, GP1BA, GP9, GPD1, GPR18, GPRC5A, GPX1, GPX2, GPX3, GPX5, GPX6, GPX7, GPX8, GRIA1, GRIA2, GRIA3, GRID1, GRID2, GRIK2, GRIK3, GRIK4, GRIK5, GRIN1, GRIN2C, GRIN2D, GRIN3A, GRIN3B, GRK4, GRK5, GRK6, GRK7, GRM2, GRM4, GRM7, GRM8, GSK3A, GSK3B, GSR, GSS, GSTA2, GSTA3, GSTA4, GSTA5, GSTK1, GSTM4, GSTO1, GSTO2, GSTT2, GUCA1A, GUCY2C, GUCY2D, GUCY2F, GUK1, GUSB, GYG1, GZMB, H6PD, HADH, HADHA, HAGH, HAL, HAO1, HAO2, HBA1, HBB, HBG1, HCK, HCN2, HCRT, HDC, HEXB, HGS, HIBADH, HIBCH, HIF1AN, HINT1, HIPK1, HIPK2, HIPK3, HIPK4, HK1, HK2, HK3, HLA-A, HLA-B, HLA-DQA2, HLA-DQB1, HLA-DRB1, HLCS, HMGCL, HMGCR, HMGCS1, HMOX2, HNF4G, HNMT, HPD, HPGDS, HPN, HPRT1, HPX, HRH1, HRH2, HRH3, HRH4, HS3ST1, HS3ST3A1, HSD11B2, HSD17B10, HSD17B11, HSD17B6, HSD17B7, HSD17B8, HSPG2, HTR1A, HTR1B, HTR1D, HTR1E, HTR1F, HTR2A, HTR2B, HTR2C, HTR3A, HTR4, HTR6, HTR7, HUNK, IARS2, IBTK, IDE, IDH3A, IDH3B, IDH3G, IFNAR2, IFNGR1, IFNGR2, IGF1R, IGFBP7, IGSF10, IKBKB, IKBKE, IKBKG, IL11RA, IL2RB, IL2RG, IL3RA, IL4I1, IL5, IL6R, ILK, ILKAP, IMPA1, INPP1, INPP4B, INPP5A, INPP5B, INPP5D, INPP5E, INPP5F, INPP5J, INPP5K, INPPL1, INS, INSR, INSRR, IP6K1, IP6K2, IP6K3, IRAK1, IRAK1BP1, IRAK2, IRAK3, IRAK4, IRGC, ISG20, ISYNA1, ITGA2B, ITGA4, ITGAL, ITK, ITPA, ITPK1, ITPKA, ITPKB, ITPKC, IYD, JAK1, JAK2, JAK3, JAKMIP1, KALRN, KAT2A, KAT5, KCNA1, KCNA4, KCNC4, KCND2, KCND3, KCNE1, KCNH2, KCNH6, KCNH7, KCNJ1, KCNJ11, KCNJ12, KCNJ3, KCNJ5, KCNJ8, KCNK1, KCNK2, KCNK3, KCNK9, KCNMA1, KCNMB1, KCNMB2, KCNMB3, KCNMB4, KCNN1, KCNN2, KCNN3, KCNN4, KCNQ1, KCNQ2, KCNQ3, KDM5D, KDR, KHK, KIDINS220, KIF1A, KIF3B, KIF5B, KIT, KLK1, KLK6, KRT12, KRT7, KRT8, KRTAP5-3, KSR1, KSR2, KYNU, L3MBTL1, LALBA, LAMTOR3, LAP3, LARS2, LAT, LATS1, LATS2, LCK, LCMT1, LCMT2, LCN2, LCN9, LCT, LCTL, LDHAL6A, LDHAL6B, LDHC, LGALS2, LGALS7, LGALS9, LGSN, LHCGR, LHPP, LIAS, LIMK1, LIMK2, LIPA, LIPF, LIPJ, LIPT1, LMAN1, LMTK1, LMTK2, LMTK3, LPA, LPL, LRAT, LRP1, LRRK1, LRRK2, LSM6, LSS, LTA, LTA4H, LTC4S, LTF, LTK, LY96, LYN, LYZ, M6PR, MADD, MAGI2, MAGI3, MAK, MAN1A1, MAN1B1, MAN2A1, MAOB, MAP1A, MAP2K1, MAP2K2, MAP2K3, MAP2K4, MAP2K5, MAP2K6, MAP2K7, MAP3K1, MAP3K10, MAP3K11, MAP3K12, MAP3K13, MAP3K14, MAP3K15, MAP3K19, MAP3K2, MAP3K3, MAP3K4, MAP3K5, MAP3K6, MAP3K7, MAP3K8, MAP3K9, MAP4K1, MAP4K2, MAP4K3, MAP4K4, MAP4K5, MAPK1, MAPK10, MAPK11, MAPK12, MAPK13, MAPK14, MAPK15, MAPK3, MAPK4, MAPK6, MAPK7, MAPK8, MAPK8IP1, MAPK8IP2, MAPK8IP3, MAPK9, MAPKAP1, MAPKAPK2, MAPKAPK3, MAPKAPK5, MAPKBP1, MARCKS, MARK1, MARK2, MARK3, MARK4, MASP2, MAST1, MAST2, MAST3, MAST4, MASTL, MAT1A, MAT2A, MATK, MB, MBL2, MC2R, MCCC1, MCCC2, MCFD2, ME2, ME3, MED1, MELK, MERTK, MET, METAP1, METAP2, MGAM, MGAT1, MGST1, MGST2, MGST3, MINK1, MINPP1, MKNK1, MKNK2, MLKL, MMAA, MMAB, MMACHC, MME, MMP1, MMP10, MMP11, MMP12, MMP13, MMP16, MMP17, MMP19, MMP20, MMP21, MMP24, MMP25, MMP26, MMP27, MMP28, MMP3, MMP7, MMP8, MOCOS, MOK, MOS, MPRIP, MR1, MS4A1, MS4A2, MSRA, MST1R, MTAP, MTFMT, MTHFD2, MTM1, MTMR1, MTMR10, MTMR11, MTMR12, MTMR14, MTMR2, MTMR3, MTMR4, MTMR6, MTMR7, MTMR8, MTMR9, MTNR1A, MTNR1B, MTOR, MTR, MTRR, MTTP, MUSK, MVK, MYH14, MYH7, MYL12A, MYL6B, MYLK, MYLK2, MYLK3, MYLK4, MYO1D, MYO3A, MYO3B, NADK, NADSYN1, NAGA, NAGK, NAGLU, NAGPA, NAGS, NAPB, NARS2, NCAN, NCOA5, NDST1, NDUFA1, NDUFA10, NDUFA11, NDUFA12, NDUFA2, NDUFA5, NDUFA6, NDUFA7, NDUFA8, NDUFA9, NDUFAB1, NDUFB1, NDUFB10, NDUFB3, NDUFB4, NDUFB5, NDUFB6, NDUFB7, NDUFB9, NDUFC1, NDUFC2, NDUFS1, NDUFS2, NDUFS3, NDUFS4, NDUFS5, NDUFS6, NDUFS8, NDUFV1, NDUFV2, NDUFV3, NEK1, NEK10, NEK11, NEK2, NEK3, NEK4, NEK5, NEK6, NEK7, NEK8, NEK9, NEU1, NEU2, NFS1, NGB, NGF, NID1, NISCH, NLK, NME1, NME3, NME4, NME5, NME6, NME7, NMNAT1, NMNAT3, NMT1, NMT2, NNMT, NNT, NOXO1, NPC1L1, NPPB, NPR1, NPR2, NPR3, NPSR1, NPY2R, NQO1, NQO2, NR1H2, NR1H3, NR1H4, NR1I2, NR1I3, NR3C2, NRBP1, NRBP2, NRGN, NRIP1, NRK, NSDHL, NSF, NT5C, NT5C2, NT5M, NTRK1, NTRK2, NTRK3, NTSR2, NUAK1, NUAK2, NUCKS1, NUDT9, OAS1, OAT, OAZ2, OAZ3, OBSCN, ODC1, OGDH, OGFOD1, OGFOD2, OPLAH, OPRD1, OPRK1, OPRL1, OPRM1, OTC, OXCT1, OXCT2, OXSR1, OXT, OXTR, P2RY12, P2RY2, P4HA1, P4HA2, P4HB, P4HTM, PACSIN1, PACSIN2, PACSIN3, PADI1, PADI2, PADI3, PADI4, PADI6, PAEP, PAH, PAICS, PAK1, PAK2, PAK3, PAK4, PAM, PANK1, PANK2, PANK3, PANK4, PANX1, PAPOLA, PAPSS1, PARK7, PARP15, PARS2, PASK, PBK, PCBD1, PCCB, PCK1, PCMT1, PCSK1, PCSK2, PCTP, PCYT1A, PCYT1B, PDC, PDE10A, PDE11A, PDE1B, PDE3A, PDE3B, PDE4B, PDE4C, PDE6G, PDE6H, PDE7A, PDE7B, PDE8A, PDE8B, PDE9A, PDF, PDGFRA, PDGFRB, PDHA1, PDHA2, PDHB, PDIK1L, PDK1, PDK2, PDK3, PDK4, PDLIM5, PDP1, PDP2, PDPK1, PDPR, PDXDC1, PDXK, PDXP, PEAK1, PECR, PFAS, PFKFB1, PFKFB2, PFKFB3, PFKFB4, PFKL, PFKM, PFKP, PFN1, PFN2, PGA3, PGAM2, PGD, PGGT1B, PGK1, PGK2, PGLYRP3, PHGDH, PHKA1, PHKA2, PHKB, PHKG1, PHKG2, PHOSPHO1, PHOSPHO2, PHPT1, PHYH, PI4K2A, PI4K2B, PI4KA, PI4KB, PICK1, PIGA, PIK3AP1, PIK3C2A, PIK3C2B, PIK3C2G, PIK3C3, PIK3CA, PIK3CB, PIK3CD, PIK3CG, PIK3R1, PIK3R2, PIK3R4, PIK3R5, PIKFYVE, PIM1, PIM2, PIM3, PINK1, PIP, PIP4K2A, PIP4K2B, PIP4K2C, PIP5K1A, PIP5K1B, PIP5K1C, PIP5KL1, PIPOX, PISD, PITPNA, PKDCC, PKIA, PKIB, PKIG, PKLR, PKM, PKMYT1, PKN1, PKN2, PKN3, PLA2G1B, PLA2G2D, PLA2G2E, PLA2G7, PLAU, PLAUR, PLCL1, PLEKHA1, PLEKHA4, PLIN3, PLK1, PLK2, PLK3, PLK4, PLOD1, PLOD2, PLOD3, PMP2, PMVK, PNCK, PNKP, PNLIP, PNLIPRP2, PNMT, PNP, PNPO, POMC, PON1, POR, PPA1, PPARD, PPAT, PPBP, PPCDC, PPEF1, PPEF2, PPFIA1, PPFIA2, PPFIA3, PPFIA4, PPIA, PPIB, PPIC, PPIF, PPIG, PPIH, PPM1A, PPM1B, PPM1D, PPM1E, PPM1F, PPM1G, PPM1L, PPM1M, PPME1, PPP1CA, PPP1CB, PPP1CC, PPP1R10, PPP1R11, PPP1R12A, PPP1R12B, PPP1R12C, PPP1R13B, PPP1R14A, PPP1R14C, PPP1R14D, PPP1R15B, PPP1R16B, PPP1R1A, PPP1R1B, PPP1R1C, PPP1R2, PPP1R21, PPP1R26, PPP1R37, PPP1R3A, PPP1R3B, PPP1R3C, PPP1R3D, PPP1R3E, PPP1R3F, PPP1R3G, PPP1R42, PPP1R7, PPP1R8, PPP1R9A, PPP1R9B, PPP2CA, PPP2CB, PPP2R1A, PPP2R1B, PPP2R2A, PPP2R2B, PPP2R2C, PPP2R2D, PPP2R3A, PPP2R3B, PPP2R5A, PPP2R5B, PPP2R5C, PPP2R5E, PPP3CA, PPP3CB, PPP3CC, PPP3R1, PPP4C, PPP4R1, PPP5C, PPP6C, PPT1, PPTC7, PRDX2, PRDX5, PRDX6, PREP, PRG2, PRKAA1, PRKAA2, PRKAB1, PRKAB2, PRKACA, PRKACB, PRKACG, PRKAG1, PRKAG2, PRKAG3, PRKAR1A, PRKAR1B, PRKAR2A, PRKAR2B, PRKCA, PRKCB, PRKCD, PRKCE, PRKCG, PRKCH, PRKCI, PRKCQ, PRKCZ, PRKD1, PRKD2, PRKD3, PRKDC, PRKG1, PRKG2, PRKRA, PRKX, PRLR, PRNP, PROC, PROS1, PROZ, PRP4K, PRPS1L1, PRSS1, PRSS2, PRSS3, PRSS8, PRX, PSAP, PSAT1, PSKH1, PSKH2, PSPH, PSTPIP1, PSTPIP2, PTDSS1, PTDSS2, PTEN, PTGDR, PTGER1, PTGER2, PTGER3, PTGER4, PTGFR, PTGIR, PTGIS, PTGR1, PTGR2, PTGS1, PTH, PTH1R, PTK2, PTK2B, PTK6, PTK7, PTP4A1, PTP4A2, PTP4A3, PTPDC1, PTPMT1, PTPN1, PTPN11, PTPN12, PTPN13, PTPN14, PTPN18, PTPN2, PTPN21, PTPN22, PTPN23, PTPN3, PTPN4, PTPN5, PTPN6, PTPN7, PTPN9, PTPRA, PTPRB, PTPRC, PTPRD, PTPRE, PTPRF, PTPRG, PTPRH, PTPRJ, PTPRK, PTPRM, PTPRN, PTPRN2, PTPRO, PTPRR, PTPRS, PTPRZ1, PTS, PURA, PVALB, PVR, PXK, PYCR1, PYCR2, PYGL, PYGM, QDPR, QPCT, QPRT, RAB5A, RAB7A, RAB8B, RAB9A, RABGGTA, RABGGTB, RAF1, RALA, RAMP1, RAMP2, RAMP3, RARG, RARRES1, RBKS, RBP1, RBP3, RCVRN, RDH12, RDH13, RDH14, RDH5, RDH8, RDX, REG1A, REN, RENBP, RET, RETSAT, RFK, RIOK1, RIOK2, RIOK3, RIPK1, RIPK2, RIPK3, RIPK4, RLBP1, RNASE2, RNASE3, RNASE4, RNASEL, RNGTT, ROCK1, ROCK2, ROR1, ROR2, RORA, ROS1, RPIA, RPS6KA1, RPS6KA2, RPS6KA3, RPS6KA4, RPS6KA5, RPS6KA6, RPS6KB1, RPS6KB2, RPS6KC1, RPS6KL1, RSL24D1, RTCA, RXRA, RXRB, RXRG, RYK, RYR1, S100A1, S100A11, S100A12, S100A13, S100A2, S100A4, S100A7, S100B, S100G, S100P, SAA1, SACM1L, SAR1B, SAXO4, SBF1, SBF2, SBK1, SBK2, SCARB1, SCGB1A1, SCLY, SCMH1, SCN10A, SCN11A, SCN1A, SCN1B, SCN2A, SCN2B, SCN3A, SCN4A, SCN4B, SCN5A, SCN9A, SCNN1A, SCNN1B, SCNN1D, SCNN1G, SCPEP1, SCTR, SCYL1, SCYL2, SCYL3, SDF2, SDHA, SDS, SDSL, SEC14L2, SEC14L3, SEC14L4, SELE, SELP, SEPSECS, SERPINA1, SERPINA5, SERPINB2, SERPINB3, SERPINB6, SERPINC1, SERPIND1, SFTPA1, SFTPD, SGK1, SGK2, SGPL1, SGPP1, SH3KBP1, SHARPIN, SHMT1, SHMT2, SHPK, SI, SIGLEC1, SIGLEC7, SIGMAR1, SIK1, SIK2, SIK3, SIRPA, SIRPD, SIRT3, SKP1, SKP2, SLC12A1, SLC12A2, SLC12A3, SLC12A4, SLC12A5, SLC12A6, SLC12A7, SLC13A1, SLC13A2, SLC13A3, SLC16A1, SLC16A2, SLC16A3, SLC16A4, SLC16A5, SLC16A6, SLC16A7, SLC16A8, SLC18A1, SLC18A2, SLC19A2, SLC19A3, SLC1A1, SLC1A2, SLC1A3, SLC1A4, SLC1A5, SLC1A6, SLC1A7, SLC22A11, SLC22A4, SLC22A5, SLC22A6, SLC22A8, SLC23A1, SLC25A10, SLC25A12, SLC25A13, SLC25A15, SLC25A18, SLC25A2, SLC25A20, SLC25A22, SLC25A29, SLC25A4, SLC25A5, SLC25A6, SLC29A1, SLC2A2, SLC32A1, SLC36A1, SLC38A3, SLC3A1, SLC5A6, SLC6A1, SLC6A14, SLC6A2, SLC6A3, SLC6A4, SLC6A5, SLC6A7, SLC6A8, SLC6A9, SLC7A1, SLC7A11, SLC7A2, SLC7A3, SLC7A4, SLC7A8, SLC7A9, SLC8A1, SLC9A1, SLCO2B1, SLK, SMG1, SMOX, SMPD1, SMPD4, SMS, SNAP23, SNAP25, SNRK, SNRPA, SNX3, SOAT1, SOAT2, SOD1, SORCS3, SORD, SPEG, SPHK1, SPHK2, SPHKAP, SPINK6, SPIRE2, SPR, SPRYD3, SPTBN1, SPTLC1, SPTLC2, SPTLC3, SQLE, SRC, SRMS, SRPK1, SRPK2, SRPK3, SRR, SSB, SSH2, SSH3, SST, SSTR1, SSTR2, SSTR5, ST14, STK10, STK11, STK16, STK17A, STK17B, STK24, STK25, STK3, STK31, STK32A, STK32B, STK32C, STK33, STK35, STK36, STK38L, STK39, STK4, STK40, STMN4, STRADA, STRADB, STYK1, STYXL1, SUCLA2, SUCLG1, SUCLG2, SUCNR1, SULT1A1, SULT1B1, SULT2A1, SUOX, SV2A, SYK, SYN1, SYNC, SYT2, SYTL4, TAAR1, TAB1, TACR1, TAF1, TAF1L, TAOK1, TAOK2, TAOK3, TAP1, TARS2, TAS1R2, TAT, TBCK, TBK1, TBXA2R, TBXAS1, TCN1, TEC, TEK, TESK1, TESK2, TEX14, TF, TFF2, TFPI, TGFBR1, TGFBR2, TGM2, TH, THNSL1, THRA, TIE1, TK1, TK2, TLK1, TLK2, TLL2, TLR2, TLR7, TLR8, TMLHE, TMPRSS15, TNFSF11, TNFSF13B, TNIK, TNK1, TNK2, TNNC1, TNNC2, TNNI3, TOP1MT, TP53RK, TPD52L3, TPH1, TPI1, TPK1, TPMT, TPSAB1, TPSB2, TPTE, TPTE2, TRAF3IP3, TRAPPC1, TRAPPC2, TRAPPC3, TRAPPC4, TRAPPC5, TRAPPC6A, TRAPPC6B, TRDMT1, TREM1, TRIB1, TRIB2, TRIB3, TRIM24, TRIM28, TRIM33, TRIO, TRPA1, TRPM6, TRPM7, TRPM8, TRPV1, TRPV3, TRRAP, TSKS, TSPO, TSSK1B, TSSK3, TSSK4, TSSK6, TST, TTBK1, TTBK2, TTK, TTN, TUB, TUBA1B, TUBA3C, TUBA4A, TUBA8, TUBB, TUBB1, TUBB2B, TUBB3, TUFM, TWF1, TWF2, TXK, TXNDC12, TXNRD1, TYK2, TYR, TYRO3, TYROBP, UAP1, UBA1, UBC, UCK1, UCK2, UCKL1, UGCG, UGDH, UGP2, UGT1A9, UGT3A1, UHMK1, ULK1, ULK2, ULK3, ULK4, UPP1, UQCR10, UQCRB, UQCRC1, UQCRQ, UROD, VAMP1, VAMP2, VDAC1, VDAC2, VDAC3, VKORC1, VKORC1L1, VRK1, VRK2, VRK3, VTN, VWF, WARS2, WDSUB1, WEE1, WHR1, WNK1, WNK2, WNK3, WNK4, XYLB, YARS2, YES1, ZAP70, ZC3HC1, ZFY, ZMYND8
Column: 13046_2024_3027_MOESM4_ESM.csv--index; 13046_2024_3027_MOESM4_ESM.csv--gene

Genes (5): ARPC4, ATP6V1A, NDUFV1, PI4KA, UBA1
Column: 13046_2024_3027_MOESM5_ESM.xlsx-Sheet1-sgRNA-sequence

Paper: PMC10986136 (part 2 of 2)
